Paper: PMC7363612
Source: Rummagene, which extracts columns of genes from supplementary tables. Genes are given as human symbols even where the study used another organism, and not in the table's order.

Column: mmc1.docx-4-C
Genes (9): C12orf57, C2, C4A, C5, C6, C7, C9, PLAC8, SUPT20H
